Paper: PMC13570829
Gene lists read by software from the paper's tables and supplementary files (Rummagene). Names were converted to human gene symbols, whatever the organism studied; row order is not kept.

Column: v1.xml-Table_1-Gene_Symbol
Genes (5): CBR3, COX19, LDHD, NAGS, SUOX

Column: v1.xml-Table_2-Gene_symbol
Genes (5): ACADVL, CAT, ISCU, MRPL36, NDUFB8

Column: v1.xml-Table_3-Gene_symbol
Genes (8): C5orf63, CPT1C, DCXR, DHODH, GPD2, ISCU, NDUFB8, NFU1

Column: v1.xml-Table_3-Probe_Ensembl_Protein_ID
Genes (5): DCXR, GPD2, ISCU, NDUFB8, NFU1

Column: 12031_2026_2602_MOESM4_ESM.xlsx-Table_S2-Unnamed_25
Genes (699): AADAT, AASS, ABAT, ABCB10, ABCB6, ABCB8, ABCD2, ABCD3, ABHD10, ABHD11, ACACA, ACACB, ACAD8, ACAD9, ACADM, ACADS, ACADSB, ACADVL, ACAT1, ACCS, ACLY, ACOT11, ACOT13, ACOT2, ACOT7, ACP6, ACSF2, ACSF3, ACSL1, ACSL6, ACSM1, ACSM3, ACSM5, ACSS1, ACSS3, ADCK1, ADCK2, ADCK5, ADCY10, ADHFE1, AGK, AGMAT, AGPAT4, AGPAT5, AGXT, AGXT2, AIFM2, AIFM3, AK3, AK4, AKAP1, AKAP10, AKR1B10, AKR7A2, ALAS1, ALDH18A1, ALDH1B1, ALDH1L1, ALDH1L2, ALDH2, ALDH3A2, ALDH4A1, ALDH5A1, ALDH6A1, ALDH7A1, ALDH9A1, ALKBH7, AMACR, AMT, ARF5, ARG2, ASPNAT, ATAD1, ATAD3A, ATAD3B, ATPAF1, AURKAIP1, BAK1, BAX, BBC3, BCAT2, BCKDHA, BCKDHB, BCKDK, BCL2, BCL2A1, BCL2L1, BCL2L10, BCL2L11, BCO2, BDH1, BIK, BLOC1S1, BNIP3, BNIP3L, BOK, BOLA1, BOLA3, C1QBP, C2orf69, C5orf63, C6orf136, C8orf82, CA5A, CARS2, CASP3, CASP8, CASP9, CAT, CBR3, CBR4, CCDC127, CCDC51, CCDC90B, CEP89, CHCHD1, CHCHD2, CHCHD3, CHCHD4, CHCHD5, CHCHD6, CHPT1, CISD1, CISD3, CKMT2, CLPB, CLPP, CLYBL, CMC1, CMPK2, COASY, COMT, COMTD1, COQ10A, COQ10B, COQ2, COQ3, COQ5, COQ6, COQ7, COQ9, COX10, COX11, COX15, COX16, COX17, COX19, COX4I1, COX4I2, COX5A, COX6A2, COX6B2, COX7A1, COX7A2, COX7A2L, COX7B2, COX8C, COXFA4, CPOX, CPT1A, CPT1B, CPT1C, CPT2, CRAT, CRLS1, CROT, CRYZ, CS, CYB5B, CYB5R3, CYC1, CYP11A1, CYP11B1, CYP11B2, CYP24A1, CYP27A1, D2HGDH, DARS2, DBI, DCAKD, DCXR, DECR1, DGUOK, DHODH, DHRS1, DHRS2, DHRS4, DHX30, DLAT, DLD, DMGDH, DMPK, DNA2, DNAJC11, DNAJC15, DNAJC19, DNAJC30, DNAJC4, DNLZ, DNM1L, ECH1, ECHDC1, ECHDC2, ECHDC3, ECHS1, ECI1, ECI2, ECSIT, EFHD1, ELAC2, ENDOG, EPHX2, ETFA, ETFB, ETHE1, EXD2, EXOG, FABP1, FAHD1, FAM162A, FARS2, FASN, FASTK, FASTKD4, FASTKD5, FBXL4, FDX1, FECH, FHIT, FIS1, FKBP10, FKBP8, FLAD1, FPGS, FTH1, FXN, GADD45GIP1, GATM, GCAT, GCDH, GDAP1, GFM1, GHITM, GLDC, GLOD4, GLRX2, GLRX5, GLS, GLS2, GLYAT, GOLPH3, GOT2, GPAM, GPD2, GPT2, GPX1, GPX4, GRHPR, GRPEL1, GRPEL2, GSR, GTPBP10, GTPBP3, GUF1, GUK1, HADH, HADHA, HADHB, HAGH, HAO2, HDHD3, HEBP1, HIBADH, HINT1, HINT3, HMGCL, HMGCS2, HPDL, HSD17B4, HSD17B8, HSDL1, HSPA9, HTATIP2, HTRA2, IBA57, IDE, IDH2, IDH3A, IDH3B, IDI1, IFI27, IMMT, ISCA1, ISCA2, ISCU, ISOC2, IVD, L2HGDH, LACTB, LAP3, LARS2, LDHAL6B, LDHB, LDHD, LETM1, LETM2, LETMD1, LIAS, LIG3, LIPT2, LONP1, LRPPRC, LYPLAL1, LYRM1, LYRM2, LYRM4, LYRM7, MACROD1, MCAT, MCCC1, MCCC2, MCCD1, MCL1, MCU, MDH2, ME2, ME3, METAP1D, METTL17, METTL4, METTL5, METTL8, MFN2, MGST1, MGST3, MIMS1, MIMS2, MISO1, MLYCD, MMAB, MMADHC, MOCS1, MPV17, MPV17L2, MRM1, MRPL1, MRPL10, MRPL13, MRPL15, MRPL16, MRPL17, MRPL18, MRPL19, MRPL20, MRPL21, MRPL23, MRPL24, MRPL27, MRPL28, MRPL32, MRPL33, MRPL34, MRPL36, MRPL37, MRPL38, MRPL4, MRPL40, MRPL41, MRPL42, MRPL43, MRPL44, MRPL46, MRPL47, MRPL48, MRPL51, MRPL52, MRPL54, MRPL55, MRPL9, MRPS10, MRPS11, MRPS14, MRPS15, MRPS17, MRPS18A, MRPS18B, MRPS2, MRPS21, MRPS23, MRPS24, MRPS25, MRPS26, MRPS27, MRPS33, MRPS35, MRPS5, MRPS6, MRPS9, MRRF, MRS2, MSRA, MSRB2, MSRB3, MTCH1, MTFMT, MTFP1, MTFR1, MTG1, MTHFD1L, MTHFD2, MTHFS, MTIF2, MTIF3, MTO1, MTPAP, MTX2, MUL1, NAGS, NARS2, NBR1, NDUFA10, NDUFA11, NDUFA12, NDUFA13, NDUFA2, NDUFA5, NDUFA6, NDUFA7, NDUFA9, NDUFAF1, NDUFAF4, NDUFB1, NDUFB2, NDUFB4, NDUFB6, NDUFB9, NDUFC1, NDUFC2, NDUFS2, NDUFS3, NDUFS5, NDUFS6, NDUFS7, NDUFS8, NDUFV2, NDUFV3, NEU4, NFU1, NIF3L1, NIPSNAP1, NIPSNAP3A, NIPSNAP3B, NIT1, NIT2, NLN, NLRX1, NME3, NME4, NME6, NMNAT3, NNT, NOA1, NSUN2, NSUN4, NT5DC2, NT5DC3, NT5M, NTHL1, NUDT13, NUDT19, NUDT8, OAT, OCIAD2, OGDH, OGDHL, OGG1, OMA1, OPA1, OPA3, OSBPL1A, OXA1L, OXCT1, OXCT2, OXNAD1, OXR1, PANK2, PARK7, PARL, PARS2, PC, PCBD2, PCCA, PCK2, PDE12, PDE2A, PDF, PDHA2, PDHB, PDHX, PDK1, PDK2, PDK4, PDP1, PDP2, PDSS1, PDSS2, PET117, PGAM5, PGS1, PHYH, PICK1, PIF1, PINK1, PISD, PITRM1, PLD6, PLSCR3, PMAIP1, PMPCA, PMPCB, PNKD, PNPT1, POLDIP2, POLG, POLG2, POLRMT, PPA2, PPIF, PPM1K, PPOX, PPTC7, PRDX2, PRDX3, PRDX5, PRELID1, PRELID2, PREPL, PRODH, PRSS35, PTCD1, PTCD2, PTRH1, PUS1, PXMP4, PYCR2, QDPR, QTRT1, RAB24, RARS2, RBFA, RDH13, RDH14, REXO2, RFK, RHOT1, RHOT2, RMND1, RNASEH1, RPIA, RPUSD3, RPUSD4, RSAD1, RTN4IP1, SAMM50, SARDH, SARS2, SCO2, SCP2, SDHA, SDHAF1, SDHAF2, SDHB, SDHC, SDHD, SDR39U1, SDSL, SERHL2, SFXN1, SFXN2, SFXN4, SFXN5, SHMT2, SIRT3, SIRT4, SIRT5, SLC25A1, SLC25A10, SLC25A13, SLC25A15, SLC25A16, SLC25A18, SLC25A19, SLC25A21, SLC25A23, SLC25A24, SLC25A25, SLC25A26, SLC25A27, SLC25A28, SLC25A29, SLC25A30, SLC25A33, SLC25A34, SLC25A36, SLC25A37, SLC25A38, SLC25A39, SLC25A4, SLC25A40, SLC25A41, SLC25A42, SLC25A44, SLC25A45, SLC25A46, SLC25A47, SLC25A48, SLC30A9, SNAP29, SND1, SOD2, SPATA19, SPATA20, SPG7, SPHK2, SPHKAP, SPIRE1, SPR, SPRYD4, SPTLC2, STARD7, STOM, STX17, STYXL1, SUCLA2, SUCLG1, SUCLG2, SUOX, SURF1, TAMM41, TARS2, TDRKH, TEFM, TFAM, TFB1M, THEM4, THEM5, THG1L, THNSL1, TIMCC, TIMM10, TIMM13, TIMM17A, TIMM22, TIMM44, TIMM50, TIMMDC1, TK2, TMEM11, TMEM177, TMEM186, TMEM65, TMEM70, TOMM20, TOMM34, TOMM40L, TOMM5, TOMM6, TOMM7, TOP1MT, TRAP1, TRIAP1, TRIT1, TRMT1, TRMT61B, TRMU, TRNT1, TRUB2, TSFM, TSPO, TST, TSTD1, TTC19, TXN2, TXNRD1, TXNRD2, UCP1, UCP2, UCP3, UQCR10, UQCR11, UQCRB, UQCRFS1, UQCRH, UQCRQ, VARS2, VDAC1, VPS13D, WARS2, YBEY

Column: 12031_2026_2602_MOESM4_ESM.xlsx-Table_S3-Unnamed_0; 12031_2026_2602_MOESM4_ESM.xlsx-Table_S3-Unnamed_2; 12031_2026_2602_MOESM4_ESM.xlsx-Table_S3-Unnamed_25
Genes (900): AARS2, AASS, ABAT, ABCB8, ABCD2, ABCD3, ABHD10, ABHD11, ACAA1, ACAA2, ACACB, ACAD10, ACAD8, ACAD9, ACADM, ACADS, ACADSB, ACADVL, ACAT1, ACCS, ACLY, ACOT11, ACOT13, ACOT2, ACOT7, ACP6, ACSF2, ACSF3, ACSL1, ACSL6, ACSM1, ACSM3, ACSS1, ACSS3, ADCK1, ADCK2, ADCK5, ADCY10, ADHFE1, AFG1L, AFG3L2, AGK, AGMAT, AGPAT4, AGPAT5, AHCYL1, AIFM2, AIFM3, AK2, AK3, AK4, AKAP1, AKAP10, AKR7A2, ALAS1, ALDH18A1, ALDH1B1, ALDH2, ALDH3A2, ALDH4A1, ALDH5A1, ALDH6A1, ALDH7A1, ALDH9A1, ALKBH1, ALKBH7, AMACR, AMT, ANGEL2, ANTKMT, APEX1, ARF5, ARL2, ARMC10, ASPNAT, ATAD1, ATAD3A, ATAD3B, ATP23, ATP5F1A, ATP5F1C, ATP5F1D, ATP5F1E, ATP5IF1, ATP5MC1, ATP5MC2, ATP5MC3, ATP5MF, ATP5MG, ATP5PD, ATP5PO, ATPAF1, ATPAF2, ATPSCKMT, AUH, BAD, BAK1, BAX, BBC3, BCAT2, BCKDHA, BCKDHB, BCKDK, BCL2, BCL2A1, BCL2L1, BCL2L11, BCL2L13, BCL2L2, BCO2, BCS1L, BDH1, BID, BIK, BLOC1S1, BNIP3, BNIP3L, BOK, BOLA1, BOLA3, BPHL, C15orf61, C1QBP, C5orf63, C6orf136, C8orf82, CARS2, CASP3, CASP8, CASP9, CAT, CBR3, CBR4, CCDC127, CCDC90B, CDK5RAP1, CEP89, CHCHD10, CHCHD2, CHCHD3, CHCHD4, CHCHD5, CHCHD6, CHCHD7, CHDH, CHPT1, CISD1, CKMT2, CLPB, CLPP, CLPX, CLYBL, CMC1, CMC2, CMPK2, COA1, COA4, COA5, COA6, COA7, COASY, COMT, COMTD1, COQ10A, COQ10B, COQ2, COQ3, COQ4, COQ5, COQ6, COQ7, COQ8A, COQ8B, COQ9, COX10, COX11, COX14, COX15, COX16, COX17, COX18, COX19, COX20, COX4I1, COX5A, COX6B1, COX6B2, COX6C, COX7A2L, COX8A, COXFA4, CPOX, CPT1A, CPT1B, CPT1C, CPT2, CRAT, CRLS1, CROT, CRY1, CRYZ, CSKMT, CYB5B, CYB5R3, CYC1, CYCS, CYP11A1, CYP24A1, CYP27A1, D2HGDH, DAP3, DARS2, DBI, DBT, DCAKD, DCXR, DDX28, DECR1, DELE1, DGLUCY, DGUOK, DHODH, DHRS1, DHRS4, DHRS7B, DHTKD1, DIABLO, DLAT, DLD, DLST, DMAC1, DMAC2, DMAC2L, DMPK, DNA2, DNAJA3, DNAJC15, DNAJC30, DNAJC4, DNLZ, DNM1L, DTYMK, DUS2, DUT, EARS2, ECH1, ECHDC1, ECHDC2, ECHDC3, ECHS1, ECI1, ECI2, ECSIT, EFHD1, EHHADH, ELAC2, ENDOG, EPHX2, ERAL1, ETFA, ETFB, ETFBKMT, ETFDH, ETFRF1, ETHE1, EXD2, EXOG, FAHD1, FAM162A, FAM185A, FARS2, FASN, FASTK, FASTKD1, FASTKD2, FASTKD3, FASTKD4, FASTKD5, FBXL4, FDPS, FDX1, FDXR, FECH, FHIT, FIS1, FMC1, FOXRED1, FPGS, FTH1, FXN, GARS1, GATB, GATC, GATM, GCAT, GCDH, GDAP1, GFER, GFM1, GFM2, GHITM, GLDC, GLOD4, GLRX2, GLRX5, GLS, GLS2, GLUD1, GLYCTK, GOLPH3, GOT2, GPAM, GPAT2, GPD2, GPT2, GPX1, GPX4, GRHPR, GRPEL1, GRPEL2, GRSF1, GSR, GSTK1, GSTZ1, GTPBP10, GTPBP3, GUF1, GUK1, HADH, HADHA, HADHB, HAGH, HARS2, HDHD3, HDHD5, HEBP1, HEMK1, HIBADH, HIBCH, HIGD1A, HIGD2A, HINT1, HMGCL, HSCB, HSD17B4, HSD17B8, HSDL1, HSDL2, HSPE1, HTATIP2, HTRA2, IARS2, IBA57, IDE, IDH2, IDH3A, IDH3B, IDI1, IFI27, IMMP2L, IMMT, ISCA1, ISCA2, ISCU, ISOC2, IVD, KARS1, KGD4, KMO, KYAT3, L2HGDH, LACTB, LACTB2, LAP3, LARS2, LDHB, LDHD, LETM2, LETMD1, LIAS, LIG3, LIPT1, LIPT2, LONP1, LRPPRC, LYPLA1, LYPLAL1, LYRM1, LYRM2, LYRM4, LYRM7, LYRM9, MAIP1, MALSU1, MARCHF5, MARS2, MAVS, MCCC1, MCCC2, MCEE, MCL1, MCRIP2, MCUB, MDH2, ME2, ME3, MECR, METAP1D, METTL15, METTL17, METTL4, METTL5, METTL8, MFF, MFN1, MFN2, MGME1, MGST1, MGST3, MICOS10, MICOS13, MICU1, MICU2, MICU3, MIEF1, MIEF2, MIGA2, MIMS1, MIMS2, MIPEP, MISO1, MLYCD, MMAA, MMAB, MMADHC, MMUT, MOCS1, MPC1, MPC2, MPST, MPV17L2, MRM2, MRM3, MRPL1, MRPL10, MRPL12, MRPL13, MRPL14, MRPL15, MRPL16, MRPL17, MRPL18, MRPL19, MRPL2, MRPL20, MRPL21, MRPL22, MRPL23, MRPL24, MRPL27, MRPL28, MRPL32, MRPL33, MRPL34, MRPL35, MRPL36, MRPL37, MRPL38, MRPL39, MRPL4, MRPL40, MRPL41, MRPL42, MRPL43, MRPL44, MRPL47, MRPL48, MRPL49, MRPL50, MRPL51, MRPL52, MRPL53, MRPL54, MRPL55, MRPL58, MRPL9, MRPS10, MRPS11, MRPS12, MRPS14, MRPS15, MRPS16, MRPS17, MRPS18A, MRPS18C, MRPS22, MRPS23, MRPS24, MRPS25, MRPS26, MRPS30, MRPS31, MRPS33, MRPS34, MRPS35, MRPS6, MRPS7, MRPS9, MRS2, MSRA, MSRB2, MSRB3, MTARC1, MTARC2, MTCH1, MTCH2, MTERF2, MTERF3, MTERF4, MTFMT, MTFP1, MTFR1, MTFR1L, MTG1, MTG2, MTHFD1L, MTHFD2, MTHFD2L, MTHFS, MTIF2, MTIF3, MTO1, MTPAP, MTRES1, MTRF1, MTRF1L, MTX1, MTX2, MTX3, MUL1, MUTYH, NADK2, NAGS, NARS2, NAXD, NAXE, NBR1, NDUFA10, NDUFA11, NDUFA12, NDUFA13, NDUFA2, NDUFA3, NDUFA5, NDUFA6, NDUFA7, NDUFA8, NDUFA9, NDUFAB1, NDUFAF1, NDUFAF2, NDUFAF3, NDUFAF4, NDUFAF5, NDUFAF6, NDUFAF7, NDUFAF8, NDUFB1, NDUFB10, NDUFB2, NDUFB5, NDUFB6, NDUFB7, NDUFB8, NDUFB9, NDUFC1, NDUFC2, NDUFS1, NDUFS2, NDUFS4, NDUFS5, NDUFS6, NDUFS7, NDUFS8, NDUFV2, NDUFV3, NFU1, NGRN, NIF3L1, NIPSNAP1, NIPSNAP2, NIPSNAP3A, NIPSNAP3B, NIT1, NIT2, NLN, NLRX1, NME3, NME4, NME6, NMNAT3, NNT, NOA1, NOCT, NRDC, NSUN2, NSUN3, NSUN4, NT5DC2, NT5DC3, NT5M, NTHL1, NUBPL, NUDT13, NUDT19, NUDT2, NUDT5, NUDT6, NUDT8, NUDT9, OAT, OCIAD1, OCIAD2, OGDH, OGG1, OMA1, OPA1, OSBPL1A, OXA1L, OXCT1, OXCT2, OXLD1, OXNAD1, OXR1, OXSM, PAICS, PAM16, PANK2, PARK7, PARL, PARS2, PCBD2, PCCA, PCCB, PCK2, PDE12, PDE2A, PDF, PDHB, PDHX, PDK1, PDK2, PDK4, PDP1, PDSS1, PDSS2, PET100, PGAM5, PGS1, PHB2, PHYH, PICK1, PIF1, PIGBOS1, PINK1, PISD, PITRM1, PLD6, PLGRKT, PLPBP, PLSCR3, PMAIP1, PMPCA, PMPCB, PNKD, PNPLA8, PNPO, PNPT1, POLB, POLDIP2, POLG, POLG2, POLRMT, PPA2, PPIF, PPM1K, PPOX, PPTC7, PRDX2, PRDX3, PRDX5, PRDX6, PRELID1, PRELID3A, PREPL, PRIMPOL, PRSS35, PRXL2A, PTCD1, PTCD2, PTGES2, PTPMT1, PTRH2, PUS1, PUSL1, PXMP4, PYCR2, QDPR, QRSL1, RAB24, RAB5IF, RARS2, RBFA, RDH13, RDH14, REXO2, RFK, RHOT1, RHOT2, RIDA, RMDN1, RMDN3, RMND1, RNASEH1, RPIA, RPUSD3, RPUSD4, RSAD1, RTL10, RTN4IP1, SAMM50, SARDH, SARS2, SCO1, SCP2, SDHA, SDHAF1, SDHAF2, SDHAF3, SDHB, SDHC, SDR39U1, SDSL, SELENOO, SEPTIN4, SERAC1, SERHL2, SETD9, SFXN1, SFXN2, SFXN3, SFXN4, SFXN5, SHMT2, SIRT3, SIRT4, SIRT5, SLC25A1, SLC25A11, SLC25A12, SLC25A13, SLC25A15, SLC25A16, SLC25A19, SLC25A22, SLC25A23, SLC25A24, SLC25A25, SLC25A26, SLC25A27, SLC25A28, SLC25A29, SLC25A3, SLC25A30, SLC25A32, SLC25A34, SLC25A35, SLC25A36, SLC25A37, SLC25A38, SLC25A39, SLC25A4, SLC25A40, SLC25A41, SLC25A42, SLC25A44, SLC25A45, SLC25A46, SLC25A51, SLC30A9, SLC8B1, SMDT1, SMIM20, SMIM8, SNAP29, SND1, SOD1, SPATA20, SPG7, SPHK2, SPIRE1, SPRYD4, SPTLC2, SQOR, STARD7, STOM, STOML2, STX17, STYXL1, SUCLA2, SUCLG1, SUCLG2, SUGCT, SUOX, SUPV3L1, SURF1, SYNJ2BP, TAMM41, TARS2, TCAIM, TDRKH, TEFM, TFAM, TFB1M, TFB2M, THEM4, THEM5, THG1L, THNSL1, TIMCC, TIMM10, TIMM10B, TIMM13, TIMM17A, TIMM21, TIMM22, TIMM29, TIMM44, TIMM50, TIMM9, TIMMDC1, TK2, TMEM126B, TMEM143, TMEM14C, TMEM177, TMEM186, TMEM205, TMEM65, TMEM70, TOMM20, TOMM22, TOMM34, TOMM40L, TOMM5, TOMM7, TOMM70, TOP1MT, TOP3A, TRAP1, TRIAP1, TRIT1, TRMT10C, TRMT5, TRMT61B, TRMU, TRNT1, TSFM, TSPO, TST, TSTD1, TTC19, TUFM, TWNK, TXN2, TXNRD1, TXNRD2, UCP2, UCP3, UNG, UQCC1, UQCC2, UQCC3, UQCR10, UQCRB, UQCRC1, UQCRC2, UQCRH, UQCRQ, USP30, VARS2, VDAC1, VDAC2, VWA8, WARS2, XPNPEP3, YARS2, YBEY, YME1L1, YRDC

Column: 12031_2026_2602_MOESM4_ESM.xlsx-Table_S4-Unnamed_0; 12031_2026_2602_MOESM4_ESM.xlsx-Table_S4-Unnamed_25
Genes (121): ABHD10, ACAA1, ACADM, ACADSB, ACADVL, ACAT1, ACOT13, ACP6, ACSF2, AKR7A2, ALDH2, ALDH6A1, APEX1, ARG2, BCAT2, BID, BOLA1, BOLA3, BPHL, CASP3, CAT, CBR3, CHCHD10, CKMT1A, CKMT1B, CKMT2, COMT, CPOX, CRAT, CROT, CRYZ, DARS2, DBI, DCXR, DECR1, DLD, DNAJC30, DTYMK, DUT, ECH1, ECI1, ECI2, ETFA, FABP1, FAHD1, FAM162A, FASN, FH, FHIT, FIS1, GATM, GCDH, GLRX2, GLYAT, GRHPR, GRPEL1, GSR, GSTZ1, GUK1, HADH, HAGH, HDHD3, HEBP1, HIBCH, HINT1, HTATIP2, IDE, IDI1, ISCU, IVD, LAP3, LDHB, LYPLAL1, MCCD1, MCEE, MCL1, MLYCD, MMAB, MPST, MTFR1, MTHFD2, MTHFS, MTIF3, MTPAP, MTRF1L, NFU1, NIT2, NME4, NT5DC3, NT5M, NUDT2, NUDT5, NUDT9, OXSM, PAICS, PARK7, PC, PCBD2, PDHX, PDK1, PDK2, PPA2, PRDX3, PTGES2, PUS1, QDPR, REXO2, RFK, RMDN1, RPIA, RTN4IP1, SARS2, SCO2, SDSL, SIRT3, SNAP29, SPATA20, SPHK2, THG1L, TK2, TSTD1

Column: 12031_2026_2602_MOESM4_ESM.xlsx-Table_S5-Unnamed_0; 12031_2026_2602_MOESM4_ESM.xlsx-Table_S5-Unnamed_5; 12031_2026_2602_MOESM4_ESM.xlsx-Table_S5-Unnamed_26; 12031_2026_2602_MOESM4_ESM.xlsx-Table_S5-Unnamed_27
Genes (18): ACADVL, ATAD1, CBR3, CISD1, CPT1C, CRYZ, DCXR, DMPK, GPD2, HADHA, ME3, MRPL24, MRPL43, MSRA, NDUFA6, NDUFC1, RHOT1, SLC25A41

Column: 12031_2026_2602_MOESM4_ESM.xlsx-Table_S7-Unnamed_0; 12031_2026_2602_MOESM4_ESM.xlsx-Table_S7-Unnamed_2; 12031_2026_2602_MOESM4_ESM.xlsx-Table_S7-Unnamed_25
Genes (162): ACAD9, ACADS, ACCS, ACOT2, ACP6, ACSM5, ADHFE1, AIFM2, AKR7A2, AMACR, AMT, ANGEL2, ATAD3B, ATP23, ATP5IF1, ATP5MC2, BAK1, BCO2, BPHL, C15orf61, C5orf63, CCDC90B, CHCHD2, CHPT1, CLYBL, COA6, COA7, COX11, COX16, COX7A1, CPT1B, CRYZ, CYB5R3, D2HGDH, DCXR, DHODH, DHRS1, DLD, DNA2, DNAJC15, DNAJC30, DNLZ, EARS2, ECI2, ELAC2, EPHX2, ETFDH, EXOG, FABP1, FAHD1, FASTKD4, FOXRED1, GATC, GCDH, GFM2, GHITM, GSTZ1, GUF1, HADHB, HAGH, HIBCH, HIGD1A, HMGCL, HTATIP2, KYAT3, LACTB, LARS2, LIG3, LIPT1, LONP1, LRPPRC, LYRM2, LYRM9, MCUR1, MFF, MFN1, MIPEP, MMUT, MRM2, MRPL10, MRPL14, MRPL19, MRPL20, MRPL21, MRPL23, MRPL34, MRPL35, MRPL43, MRPS9, MRS2, MTERF4, MTG1, MTG2, MTPAP, MTRF1L, MUL1, NARS2, NAXD, NAXE, NDUFA10, NDUFA3, NDUFA6, NDUFAF1, NDUFAF4, NDUFS1, NIPSNAP3A, NIT2, NSUN2, NUDT13, NUDT2, OMA1, PCCB, PICK1, PITRM1, POLDIP2, PREPL, PRIMPOL, PYCR1, QRSL1, RMDN1, RPUSD3, RTL10, SCO1, SERHL2, SETD9, SFXN3, SFXN4, SIRT3, SLC25A16, SLC25A24, SLC25A26, SLC25A27, SLC25A34, SLC25A39, SLC25A51, SLC30A9, SMDT1, SMIM8, SPATA20, STYXL1, SUOX, SURF1, TAMM41, TFB1M, THEM4, TIMM10, TIMM13, TIMM44, TMEM65, TOMM7, TOP3A, TRAP1, TRIT1, TRMT61B, TSFM, TSTD1, TXN2, TXNRD2, USP30, VARS2, WARS2, YBEY

Column: 12031_2026_2602_MOESM4_ESM.xlsx-Table_S8-Unnamed_6
Genes (102): ABAT, ABCB6, ACACA, ACACB, ACAD9, ACADVL, ACSF3, ACSL6, ACSS3, AK4, ATAD1, BCKDHA, BCL2, BCL2L10, BDH1, BIK, C5orf63, C8orf82, CASP9, CAT, CBR3, CBR4, CISD1, CMC1, COX19, COX6B2, CPT1C, CRYZ, CYP24A1, DCXR, DHODH, DMPK, DNAJC11, DNLZ, ECHDC2, ETFA, FARS2, FASN, FASTKD5, FPGS, GPD2, GRPEL1, GRPEL2, GTPBP10, GTPBP3, GUK1, HADHA, HADHB, HAO2, HIBADH, IBA57, ISCA2, LDHD, MCAT, MCCC2, ME3, MOCS1, MRPL23, MRPL24, MRPL28, MRPL34, MRPL36, MRPL38, MRPL4, MRPL43, MRPS26, MRRF, MSRA, NDUFA6, NDUFC1, NDUFS6, NFU1, NSUN2, OGDHL, OSBPL1A, OXCT1, OXNAD1, PARK7, PCCA, PCK2, PDK1, PITRM1, POLRMT, PREPL, PXMP4, PYCR2, RHOT1, SCP2, SLC25A15, SLC25A24, SLC25A41, SPG7, SUCLG1, SUOX, THNSL1, TOMM40L, TRNT1, TSFM, TSPO, UQCR10, UQCR11, VARS2

Column: 12031_2026_2602_MOESM4_ESM.xlsx-Table_S9-Table_S9_Colocalization_analysis_results_for_associations_between_mitochondrial_function-related_gene_expression_and_sleep_disorders; 12031_2026_2602_MOESM4_ESM.xlsx-Table_S9-Unnamed_6
Genes (48): ABHD11, ACADVL, ATAD1, BCL2L11, CBR3, CHCHD10, CISD1, CLPX, COQ10A, COX6B1, CPT1C, CRYZ, DAP3, DCXR, DMPK, FDPS, GPD2, HADHA, IDH2, ISCU, ME3, MMAB, MPC1, MRPL24, MRPL43, MSRA, MTRF1L, MTX1, NAGS, NAXE, NDUFA6, NDUFB8, NDUFC1, NDUFS4, NNT, NSUN3, PMPCB, RAB5IF, RHOT1, RMDN3, SETD9, SFXN3, SLC25A36, SLC25A41, SMDT1, TFAM, TMEM126B, TMEM70

Column: 12031_2026_2602_MOESM4_ESM.xlsx-Table_S10-Table_S10_Colocalization_analysis_results_for_associations_between_mitochondrial_function-related_gene_encoded_proteins_and_sleep_disorders; 12031_2026_2602_MOESM4_ESM.xlsx-Table_S10-Unnamed_6
Genes (6): ACADVL, BOLA3, CAT, DCXR, NFU1, PC
